Gene lists read by software from the paper's tables and supplementary files (Rummagene). Names were converted to human gene symbols, whatever the organism studied; row order is not kept.

Genes (5): TLR2, TLR3, TLR4, TLR7, TLR9
Column: viruses-18-00010.nxml-Table_1-Innate_Immune_Sensors

Paper: PMC12846334
